Paper: PMC11166094
Source: Rummagene, which extracts columns of genes from supplementary tables. Genes are given as human symbols even where the study used another organism, and not in the table's order.

Column: crc-23-0441-s12.xlsx-Table_S2-Supplementary_Table_S2_Information_of_antibodies_used_for_immunohistochemistry
Genes (6): CD163 MSR1 MPO S100A9 PAX5 PTPRC
